Paper: PMC11664239
Source: Rummagene, which extracts columns of genes from supplementary tables. Genes are given as human symbols even where the study used another organism, and not in the table's order.

Column: CAM4-13-e70477-s003.xlsx-Sheet1-Unnamed_17; CAM4-13-e70477-s003.xlsx-Sheet1-Unnamed_18
Genes (393): IL10RA, HRH2, DLG1, ADGRL2, STK10, TTC7B, BAZ1A, TMEM150C, EXT1, TRPM6, MYEOV, CXCL6, CLXN, DHX34, ENPP5, CBS, WDR47, RNF145, TPD52L1, USP3, PAPSS2, CREB5, FAM171A2, SIPA1L2, GK5, GALNTL5, WRN, CWC22, TYW5, PARP8, LARGE1, DDX31, RFX3, HYCC2, CDKN2AIP, CSMD1, S100A12, RARB, ZBTB8A, ARPP19, SLC9A1, SMOC2, CDK6, LRP4, ATXN1, ZNF799, IGF1R, DTNA, RGPD6, SLC71A2, TMC1, EPC2, IGLL5, SPATA12, KRT4, STK4, ATF6, EVC, POU2F1, TMEM252, DEF8, NFIC, PTPRJ, MFN2, PGRMC2, HS6ST1, PIK3R1, RCHY1, RBPMS, MAGI3, PTK2B, TBL1XR1, SVIL, NAALADL2, GXYLT1, RTTN, MTUS2, NT5C1B, CELF2, CFAP20DC, SPRED2, ZMAT3, GABRG3, RAPGEF2, CTSS, DHX35, PTPN11, TMEM217, BARD1, MICALL1, BRD1, SCNN1G, BTBD10, DRAM1, RABGAP1L, PPM1B, ZNF713, TRIM24, WNT9B, MAPK10, EIF4E3, PLAAT5, PMAIP1, LRRC10B, DNASE2B, BDNF, MSRA, KMT2E, RBBP8, SLC5A12, LRRC69, MAST2, CHL1, AK3, FAM168A, ECD, CYLD, SERPINE3, CHORDC1, MGST2, GLCE, ETV4, PLA2G6, CD46, KCNF1, TOGARAM1, PLK2, SEMA3C, RBMS1, TET2, SLC6A6, ELMO2, FBLN1, CXCL8, ZSWIM5, H1-4, DPP10, NRP2, TPK1, MYO5B, LYPD6, FBXO10, GRM4, EIF4G3, MAPK1IP1L, IRX5, CARD11, KIF11, WASHC5, EVI5, TMEM135, ROBO2, SH3PXD2B, C9orf72, NAA20, CLTCL1, EDEM1, ZFAND5, SIN3B, FLG2, KLK13, RASGEF1A, VWC2L, PITX1, PCNX1, FAM163B, NEUROD2, DNAJB6, TRAF3IP2, DYNLT5, CPEB1, ANO2, HAS2, RCBTB2, GSAP, CKAP4, SLC38A1, PIK3C2G, PCDH7, RIN3, SCAF11, ADAM11, SETD2, RNF38, HELQ, PRLR, ODR4, RAP2B, TIPARP, ITSN2, ACTR10, PTCHD4, MELK, CAP1, SPTY2D1, ANKRD22, CFAP144, IFT54, KLF2, LRP6, IFITM3, TTLL4, AEN, EFNA5, CRYBB2, BMP2K, TAMALIN, TMEM170B, MAP4K4, FILIP1L, GYG1, NCR2, FITM2, SLC38A6, DSG3, TYROBP, SKOR1, PAX6, NLGN1, PAK1, PHF24, NCKAP5, POLL, PRSS54, ESR1, MED6, SULF1, GLI3, LMNB1, YPEL5, ZNF583, CPNE4, APBB1IP, BARX2, EPHA1, DPH5, TNFAIP8, CBLB, RMI1, ST6GAL1, RASGRF1, ANXA1, B3GALNT1, MTHFD1, PRELID2, GKAP1, RPS3A, ATAD5, PLXDC2, GTPBP1, FLRT2, SERPINB11, RBMS3, HPCAL4, MYO9B, IYD, NTN1, CSMD3, KLHDC2, TRAPPC2L, ZNF28, SNAI2, HPGD, CHRNA2, GML, LSM8, MATCAP2, ME1, RPS6KC1, CMTM6, SH3D19, RALGPS2, TSPAN5, UBE2U, BTAF1, NRF1, MNAT1, ZNF280D, PDE4B, CLEC4E, CYP2F1, PLPP6, LAMB3, TIMP4, HNRNPLL, ARL4A, SLC25A46, ZNF775, RPL32, NR4A3, IL33, MAGI2, ZBTB38, TCIM, MME, VWC2, STK17A, JCHAIN, ABCA12, TCN1, PTP4A2, CHD3, SDHD, YTHDF2, DSC3, FCHSD2, ODAD4, SNX9, SAP25, DAOA, B3GALT5, NANP, RPS14, NBAS, TLCD4-RWDD3, SETBP1, CCDC88B, AGAP1, CDKL3, CEP57L1, CCSER2, KREMEN1, CDCA7L, R3HCC1L, CCDC185, RAPGEF5, SP140L, EP400, BPNT2, IGFL1, DAPK2, SCYL3, GMPR, ZNF616, PGR, SIPA1L1, RALGAPA2, SNTN, FAN1, ANAPC5, ATM, MALSU1, GGTLC1, COTL1, HP, BRD8, PLBD1, MTMR7, ZNF273, LIMS1, JAK2, ZNF91, MBNL2, HDGFL1, WNT5A, SOX9, SDHAF3, STAMBPL1, C1D, KIAA0513, LYZL2, SOX7, BCAS2, NUP98, LCN15, ARL4D, TNNT3, CDC42, TPTE, TBX3, SP100, RANBP1, HEATR5B, HCLS1, RIF1, FABP4, ISM2, FGFR2, CDCA7, LRRK1, SMYD3, SLC28A3, SMAD2, NCOA2, CPQ, PDHX, C1orf198, DOCK3, MTHFD2, PCED1A, RASA2, H2BC5, RAB18
